Paper: PMC6743613
Source: Rummagene, which extracts columns of genes from supplementary tables. Genes are given as human symbols even where the study used another organism, and not in the table's order.

Column: cbm-16-3-595.nxml--Gene_name
Caption: **Table 1**  Univariate and multivariate Cox regression analysis of the overlapped DEGs of GBMβOSMRPDIA4GJB2FKBP9STEAP3HOXC10ISG20SCARA3ZNF540IKBIPKDELC2SPAG4C1RLSLC39A10GNSKHDRBS2SLC2A10DENND2A
Genes (18): ISG20, PDIA4, SLC39A10, IKBIP, SPAG4, POGLUT3, KHDRBS2, OSMR, DENND2A, GNS, STEAP3, SLC2A10, C1RL, SCARA3, GJB2, FKBP9, ZNF540, HOXC10
